Source: Rummagene, which extracts columns of genes from supplementary tables. Genes are given as human symbols even where the study used another organism, and not in the table's order.

Genes (16): IL13 TNF PDCD1 RPS14 CXCR5 GATA3 TGFB1 IL10 GAPDH FASLG TBX21 IL21 FOXP3 IFNG BCL6 IL4
Column: ppat.1004096.s012.docx-0-Gene
Caption: gene accession numbers and predicted amplicon size of the oligonucleotides used is provided in **Table S2**  Sequence, PCR product size and accession number of the primers used in this study.(DOCX)  Click here for additional data file

Paper: PMC4005728
